Gene lists read by software from the paper's tables and supplementary files (Rummagene). Names were converted to human gene symbols, whatever the organism studied; row order is not kept.

Genes (2478): RANBP1, MTMR6, PAWR, ZNF512, CSRNP2, YEATS4, SPTBN2, CUL2, ADAMTSL4, WDR5B, NR3C1, ESPL1, FAM171B, KPNA1, SELENOO, SLC33A1, RAD1, TMEM102, AKT2, N4BP2, RUSC1, NUP133, TAF1D, AQR, ZNF286A, ADAM15, HEATR5B, ZNF311, HACL1, CNPY3, MCM3, CENPK, ZNF317, SLC35E1, VPS4A, FAM20B, SULF2, ACSL1, DCLRE1B, TCF12, RFXANK, TSTD2, ZNF74, PDE6D, RAB1B, TMEM126A, C1orf159, LRRC20, FEZ2, SNAPC3, HNRNPL, ELL2, CDV3, LSM14A, TIGD2, ABCF1, WDR54, GOLGA7, ADAR, NDUFB11, CDR2L, KANK1, ZNF548, EHMT2, SPTY2D1, MAF1, PRR5, DDX59, CFAP418, GOPC, ATP5IF1, DDX47, LASP1, PBX3, SF3B6, PHF2, ZNF664, TMX3, SPIN1, REEP5, ABCB6, SNRPB, USP14, GFOD2, ZNF564, LRRC47, MRPS28, SKA1, GNL3, AIFM2, CD99L2, CEBPZ, SNX17, NBR1, UBE2L3, RGS19, MRPL49, ERGIC3, JAGN1, HCCS, DEF8, RNF114, ALG11, GPATCH1, ZNF266, ATP7A, MCCC1, LIPA, CDH1, PIAS1, MATCAP2, TAX1BP3, TRIO, SLC25A13, TRIM65, ROMO1, TANC1, DLG3, ARHGEF18, NECTIN1, DCBLD1, KDELR2, ZNF324, STIP1, BRD8, ZNF688, DCLRE1A, GALK2, DENR, DCTN2, ODF2L, DBNDD2, MRPL42, DNAJB11, RAD17, MPHOSPH6, CD276, CST3, FAM131A, C17orf67, PTP4A2, PIP4K2C, PWWP2A, PIGW, TTI2, RACGAP1, RPL38, ARL6IP5, PPP4C, CXCL10, SLC35C1, UBE2D1, CUTC, ALG13, ADGRG6, YAP1, RNF149, DYNC1LI1, IST1, B3GNT2, DGCR2, ADRB2, SNRNP48, PIP4K2A, IMMT, DTWD2, PNKD, VPS8, HOXC13, KTI12, SP110, PITPNB, SMIM15, TOPORS, MTX2, APPL1, CHMP5, AUP1, NUDT15, BRIP1, MTAP, OXSR1, TBC1D13, ELF1, KRT15, GPATCH4, PPM1M, PPP1CA, MYO1B, SMG5, WNT2B, SDHB, MAN2B1, PPIL3, LSM14B, HYCC2, TGFA, IGF2BP1, SLC4A7, IMPA1, CAPN7, NOD1, COMMD4, PRPF38A, FAM111B, CIRSR, SIRAL1, SMARCA5, GPBP1, MFSD1, RAB11A, GPATCH3, DPY19L4, ATP6V0A1, TMEM39B, PHC3, NSDHL, EIF2S3, CYTH1, DIAPH1, SMARCA2, MMP11, ITGA3, GFPT1, NVL, MMADHC, TNPO2, SLC38A10, N4BP1, REPIN1, RPUSD1, BET1L, HSDL1, NSF, ERMAP, RNASEH2C, MTFR1L, VMA21, AIMP2, EXOSC10, HMGN4, AP1M2, ICE2, RBPJ, RAB27A, UBE2D2, USP28, COL4A5, ABHD5, PITX1, RBM28, NCAPG2, SEC23IP, RPRD2, ATP5F1A, F11R, CAMTA1, FSAF1, GTF2A2, CSNK1G2, CDC42BPA, B4GALT6, NAPA, ABHD3, PEX11A, TMEM65, LCMT1, GJB4, LRRC40, API5, CERS5, SHLD1, PLCB3, MLF2, NUDC, NADSYN1, FAF2, BCKDK, ASAH1, PJA1, SS18, AP4M1, EHD2, POLA2, TUT1, ARHGEF3, CPAP, KDM2B, FBXL2, NCS1, PSME3, SNRNP40, ZC3H15, ARHGEF37, USP13, GRTP1, UBTF, AMMECR1, SLC25A5, LYRM1, HEATR1, MTCH1, POLR1F, TDG, NATD1, MRPL28, PTPN1, NDFIP1, PIP4K2B, DCAF1, HASPIN, USF2, ZER1, RSL24D1, PPP1R18, ZSWIM7, PTS, MRPL44, RPL22, IFT46, INAVA, C5orf15, ZBTB40, MSH3, ATP9B, EMP2, CAMSAP3, IWS1, LANCL1, LARP7, SLC35A3, PIGK, SF3A2, SNRNP70, UNC119, COQ9, TRIOBP, ADPRS, SH3BP5L, DCAF6, SUPV3L1, LYPD3, USP8, SNUPN, ST6GALNAC6, POLR3B, RPA3, MED25, DDX41, TSR2, EXOSC5, FANCD2, ITGB4, EGLN2, TTC23, ARL13B, BET1, PAM, YTHDF2, NIPSNAP1, NARS1, CD46, RCC2, SLC6A6, NALCN, MAP3K13, CENPN, ASCC2, VEGFA, BAP1, MOB3A, RNGTT, PRMT7, CMBL, KAT5, ILRUN, ADORA2B, CENATAC, ZNF211, CFAP20, SFXN3, BRCA1, FIS1, POLR3C, PRR11, STX3, FAS, SIPA1L3, FBXO43, SPATA2L, TMEM126B, DNAJB5, SVIL, TRUB2, ARPC5, NRBF2, SNX1, SIN3A, MPZL2, GUK1, NHSL3, BAG6, THSD4, MTMR2, SIRT6, SPATS2, ZBTB5, KANSL2, MTHFS, VIPR1, BPHL, MAGI3, COPB2, RUVBL2, MOB3B, ENO1, LMAN2, SCARB2, SLC39A6, ZNF593, PRDM10, TPI1, ANKRD13A, DHX38, ARL4C, RASSF3, CHUK, STK36, WDR1, INTS15, POC1B, YWHAH, PYCR2, SDCBP, SPECC1, USP45, PCCA, GAS2L1, IDH3B, SLC39A11, PSMD9, RAB5B, TMED9, PCID2, PRKAG2, WDFY2, RAP2B, ANO4, GPS1, HMGB3, TMPO, BLM, CLCN2, NCOA3, RFT1, OXR1, PLS3, RASSF1, PTHLH, GNL3L, NOL8, FAR2, PTK6, ERLEC1, NAA50, LDLRAD3, USP39, SFSWAP, IKBIP, ABLIM3, NDUFB5, TMEM51, TK1, ASL, ASPH, NFRKB, SENP6, MYH11, BNIP2, TMBIM4, SUCLA2, POMGNT1, COQ10B, SLC39A4, TDRKH, CPEB2, PSMB2, TSTD1, SELENOW, RPLP2, CRK, MORC4, EARS2, TMEM41A, ZFAND1, SLC71A1, CXorf38, RBCK1, RMDN1, CASC3, MST1R, ZNF146, MCM5, MRPS35, SCO1, RETREG2, CAPZA1, CFAP97, MAZ, PSMB3, ETS2, STAM2, ASIC1, BIN3, FTSJ1, TMEM79, PFKFB3, TK2, ZNF184, PEX19, TP63, STX8, BAG2, PCDHGC3, TRIM47, TXN2, EDC4, CSNK2A1, RTL8A, FAM169A, KIF18A, ANXA7, NAP1L1, RHOG, AKAP8, DDX5, CCDC34, PROCR, ERMP1, CCNB2, HSPA5, TYW2, SMAP1, XRN1, VPS51, TOP1, ITGAV, SBNO2, GJB2, SNRPD3, PSMD6, NENF, BLOC1S3, PUF60, ATP6V0E1, SLC61A1, AIFM1, CRIM1, NAT10, KIF18B, TCTA, TMCC1, ST3GAL4, TMED7, SFT2D3, PCTP, ANKIB1, SIRT3, NOP53, TOP2A, CHST12, MED12, CALU, ILK, PLPP2, SLC16A3, SNPH, UBXN1, CDK16, PIK3CD, ACOX1, CDC23, NFKB1, LRCH3, XRCC5, KIF16B, EIF5B, FSCN1, BOD1, COX6B1, TRIM27, VEZF1, R3HDM4, MAP3K20, RASSF7, CEP41, NCAPD3, TMED4, DIP2A, COPZ1, TMEM192, SF3A3, CAPN2, EIF6, MATR3, ANKRD10, GIT2, SSBP1, TPM1, USP33, GAMT, UBE2A, ADSS2, FAM53C, RBL2, C17orf58, NBAS, NSUN2, CELSR2, ATG5, SLC25A43, FBXW2, MLEC, DDX21, SLC35B2, ABCD3, SRP19, CCDC167, PGS1, EDEM3, COPS7B, CPD, ERCC8, TMEM170A, PTGES3, DNAJC15, DHX30, MSN, ZNF165, TRIM35, TBC1D25, CTPS2, ANLN, NELFB, TRIM8, SLC25A26, HDAC6, OPHN1, PIGC, LRRC8D, KANK2, CCND3, BTN3A1, LPIN1, NR1D2, TARS1, ZKSCAN2, AGAP1, CHMP2B, SHPRH, NDUFC2, RAB12, ZNF516, DPH2, TMEM135, TALDO1, NUDT5, NUP107, MEF2A, ZNF25, BARD1, BAHD1, LIMK1, ZZZ3, NRF1, BTN2A1, VRK3, FEM1B, BMAL2, CAT, ACAD10, DDHD2, ORC3, ATG4A, MARCHF9, TCFL5, TRIP4, SLF1, TRAPPC13, CD63, CYP2R1, TSPYL1, ERGIC2, OSBPL10, SEC63, GLA, SBF1, METTL9, MCMBP, AGTRAP, P4HB, KDM1A, UBLCP1, SLCO3A1, DUT, MLH1, EIF3D, MCM6, AVPI1, TRIB3, HMG20A, SLC35F2, PCYOX1, RUNDC1, PSMC5, TMEM203, PON2, ARHGAP23, SPINDOC, CEP57, IP6K2, MINPP1, FAM114A2, FAU, SMIM7, ZBTB6, LEMD2, ARHGAP39, ZFP1, COX5B, ZDHHC16, NOP56, PELI1, ATOSA, CBLL1, ZNF639, CMAS, PTPN4, LRIG2, LMBRD1, TMEM11, ZNF75A, BKGD, C2CD3, CTC1, FBXL12, CKAP2, ZNF227, WDR75, EPB41L4B, MOB1A, SUGP1, TAX1BP1, RINT1, ABRAXAS1, PPDPF, ZFYVE19, STAU2, BAIAP2L1, TMLHE, KRCC1, BCAP31, CLINT1, CACNG4, BABAM2, HNRNPM, MTIF3, CPSF7, RAB11FIP3, NIPAL4, BMS1, WDR82, ADNP, ZNF623, DCAF8, P3H4, BMI1, STARD3, SCNM1, C7orf25, STX6, DYM, ZNF609, FBXO9, RAB35, PPP1CC, MAP1LC3A, ARID4B, THBD, RNF146, TOP2B, CDH13, ZNF675, CCDC90B, MZT1, CDK5, B9D1, DSN1, SMARCC2, SEMA3A, ZNF638, PPP2CA, TMEM39A, SLC1A3, TBC1D10B, PHKG2, PPIC, SERTAD2, TPST2, PDLIM5, TPD52L2, ACTR3, GNB2, ZMYM2, CASP2, BBLN, ABR, CDK9, LRRC8C, PIGA, DCAF7, ZBTB3, TNFRSF12A, UBE3C, FHIP1B, METTL14, FYCO1, WDR91, MAP2K5, TAOK3, ARF5, QNG1, GSTO1, AHI1, KIFBP, SNRNP200, MYL6B, AP2A1, EXOSC2, TSHZ1, TTL, OSTM1, CHST15, COX7A2L, PDLIM7, SEPTIN10, CCDC92, PPIE, SLC35F5, ITPR3, PRDX6, TSKU, MYO1C, EIF1, CRTC3, IL27RA, ZFAND3, GTSE1, COG8, ATG9A, PITRM1, COG2, POLR2G, ATG4B, S100PBP, GFM2, SERINC1, VPS52, IPO9, NAPB, CENPU, USP54, MTPAP, MMUT, RAI1, DOCK6, BORCS6, ZNF689, LAP3, KCTD3, SAR1A, FAM220A, HPSE, MBTPS2, MRPL19, SLC39A1, INO80C, HDAC1, MAP4K4, SMARCD2, DUSP4, DIXDC1, HTATSF1, CUEDC1, LDLR, PTCD3, WLS, TMCO1, RAD50, GPR176, DHX37, CNOT11, PEX13, ADAM17, PLP2, TSC22D3, EMC3, PPP1R11, ZNF786, LAS1L, THUMPD3, SLC5A3, CDC50A, VAV2, TCERG1, TMBIM6, GPR180, POLR3E, QKI, ATP6V1F, ARHGAP11A, MPHOSPH10, MRPL47, MTHFD2, CAPRIN1, CYTH3, EHD1, TRABD, COPA, COX14, FBXO25, CEP63, FAM50A, PAFAH1B2, GNAI3, SBDS, FNDC3A, SLMAP, UCK1, CAV2, CORO2A, ZC3HC1, CLIP1, LRP12, SH3TC2, ANKS1A, THSD1, MAP3K3, MAFK, TSFM, MAP2, DDAH1, ATP6V1C1, AGFG1, THRB, GPAA1, SMAD4, SRPRA, RFFL, CRADD, ATP6V1B2, CCNJ, VPS33B, XPOT, NCOA4, TRAPPC12, UBE2F, KAT6B, RWDD2B, PIMREG, RNLS, NOL10, APLP2, PARP1, SIDT2, TMEM138, LAMC2, TM7SF3, FNBP1L, DSC2, GPX4, DYNC2I1, S100A7, PCNA, ACP1, RBM43, SEC24A, PGM1, DPAGT1, PAXIP1, TCHP, CLCN4, MBOAT2, CS, CPSF4, PHF6, DIAPH3, LIPE, ACLY, GPR108, SOD1, TMF1, SYNGR2, IARS2, CCDC28B, CAMLG, CRELD2, SRI, RAB11FIP2, DYNLL1, SEPSECS, RMDN3, CTPS1, PI4KA, GM2A, TMEM123, LNPK, HERPUD2, ZNF260, FEN1, MANEA, GJB3, ATL2, TGFBR2, DPH1, PPP4R1, TPRKB, U2AF2, HERC4, PPTC7, BZW1, WASHC5, TAPT1, COMMD1, ZSCAN29, ENO3, TRPM7, EMB, TLE5, MORC2, CTDP1, RGL2, PEX3, PPP1R21, SLC35D2, ZNF646, EMC10, HSPBAP1, PNISR, SETX, PSD4, KLHL42, COQ5, IMMP2L, METTL13, RTTN, NFS1, RARS1, TMEM179B, SNRPD2, NOMO1, SMC2, SIK2, TBCB, GRAMD4, ADAM10, CSTPP1, UMPS, ASB7, FBXO3, DNAJC11, CFL1, TMEM127, MGST3, MIOS, SDF2L1, SRGAP1, SLC25A12, FBXO7, ZFP91, ZIC2, GMDS, SKIC8, TMEM14B, RAB8A, SERINC2, DAP3, TXNDC12, CSNK2A2, PDCD6, HDHD5, MAP3K10, SYMPK, TECPR1, TBC1D22A, TRAPPC3, SUMF2, MAGEF1, KLHL27, TM2D3, ZNF23, STK10, HSD11B1L, FBF1, RUFY3, SOAT1, CDC42EP3, RBIS, BIK, RNF152, PDCD2L, LZIC, DUSP10, ABCF2, LTAP1, FANCA, SPAG9, SLC25A46, ELOA, WASHC4, RETSAT, NSMCE3, IRF2, TAP2, COP1, TPD52L1, ALG12, FBXO45, PPT1, ECPAS, SMAP2, RPS3, CUL5, PLEKHA2, MSH2, THAP11, RBM22, MESD, UXT, AVL9, REXO4, TATDN2, ANTXR1, XIAP, SUCLG1, DECR1, NUP50, SNRNP27, SCAMP3, CBFA2T2, GSK3B, ELP2, JOSD2, DRC4, NIBAN1, SASS6, ATXN10, NAA15, STEAP2, OPA3, ALAS1, EEFSEC, MYO1E, RLF, MTOR, RNMT, MAPK14, ZNF304, KIF15, U2SURP, NOP2, CDH2, PLPPR2, DCTN1, PPID, UBE2V2, CREB1, ZPR1, APBA3, NDRG1, IL1B, ANAPC7, GNAS, CLIC4, PRDX1, ACTB, COG1, GNG12, CAMK2G, TSLIG2, CIAO1, CSTB, ATP5MC2, GPR158, CHTOP, GAREM1, ANKRD11, BIRC2, TIMM8B, UPF3B, CPOX, EIF4A3, SLC35G1, YIF1B, SKIC3, STK25, GPKOW, APOOL, SF3B2, M6PR, FMR1, NGRN, GDA, MAML2, EXOSC1, ABCB10, RTCB, WDR55, RNF34, TMED3, RHOC, ZDHHC4, SIL1, SNX18, FHL3, AK2, C1orf35, POT1, NARF, DEGS1, TOB2, CHD3, SLC35B4, DDB1, FBXL6, ATP2A2, CXXC1, UBE2T, EMC1, CUL3, MRPS24, NPTN, MRPL54, MAP3K7, ALG3, MTMR14, DCAF17, GNA13, UFSP2, PLIN3, MIMS1, KIAA0319L, RFC5, ABCB8, PES1, MIEF1, AKAP1, TMTC1, SNX19, PTPN9, RIC8B, GALNT2, YJU2, ESYT2, TMEM64, MALSU1, TBL2, AURKA, NKIRAS2, CENPL, GPN2, TMEM9B, AVEN, CD55, YIPF3, BFAR, ZNF696, CTSB, SEC22A, NAGK, PNPLA2, OCEL1, ADD1, RNF11, UBE2N, TRAPPC14, SRRD, DHX16, EFTUD2, MRPS12, RFC3, OXTR, ZMAT2, SLC6A11, PTPRF, STRN, ATXN7L3, ATRX, TPRG1L, HERC3, MPG, ANKRD46, NOP58, SPRED1, TEX10, PIK3R4, TSLIG3A, GOSR2, CCNYL1, BTN3A2, RAB3GAP1, RARS2, APPL2, GLRX3, LRP5, KLC2, SRP68, DNTTIP2, TSG101, MEF2D, RIMOC1, OTUD6B, MIER3, MECP2, ARMC8, TRMT1L, TOLLIP, SPG11, ALDH3A2, STN1, DNAJC3, SGMS1, MAPKAPK5, DCUN1D1, TENT2, MAML1, PGAP2, PMM2, TMEM131L, ZNF511, NAE1, ZNF776, ZWILCH, ZNF687, MAN1A1, STEEP1, SLC25A36, SAR1B, SFXN1, TNPO3, RNF217, CAND1, SNN, RAB3D, PITPNA, RHOA, SERGEF, ERBB3, RPN1, GTF3A, PHF8, PHAX, STARD3NL, R3HDM1, CCDC28A, ZNF354A, C8orf76, PHF23, NDUFAF3, OVCA2, SPNS1, IL11RA, HNRNPA2B1, SOWAHC, USP1, SMC4, PRCC, PLPP6, SERINC3, MED30, ANKRD17, RPTOR, SLC35H1, HAPSTR1, YIPF4, PEX2, RAF1, CHCHD7, TRIM29, SLC25A37, LRRFIP1, SERP1, ULK3, MRPL21, MEN1, RNF8, KIDINS220, OMA1, FBXO27, MCM8, AKNA, GOLIM4, CUL4A, RNF38, MAU2, CLNS1A, DUSP7, HUS1, LIMS1, MCM3AP, ETV4, TEX2, SNX12, COQ10A, ZNF549, KDSR, SETDB2, RRM1, CCNI, ZFY, MICB, RRM2, ING3, RAB9A, RHPN2, URB2, NEDD4L, GALE, SLC25A16, GINM1, RNF19B, DUSP11, USP19, UQCRC2, PCSK6, ZNF627, TUBGCP2, ARCN1, TMEM141, VEZT, ZNHIT1, ZNF106, KIF3B, GRN, HLTF, NDUFC1, LRPPRC, MOB2, ETHE1, BAZ2A, LAMTOR3, PLGRKT, ACTL6A, FKBP15, ELOVL5, STARD4, RPS6KC1, MEX3C, CLDN12, RFWD3, IL20RB, IGSF3, PSMG2, MARCKS, SLC38A7, PRR14L, UNC45A, CAPZB, ITSN1, WDR48, GLG1, TCEAL1, NR2C1, IL32, BICD2, OPN3, MAP2K2, ITGB5, CSNK1G1, TMTC2, MSH6, GPS2, AOPEP, MTREX, SUPT5H, PARPBP, KIFAP3, IKBKG, TUBB2A, OGFOD2, CHST14, FAAP24, PFN2, DRAP1, PPRC1, FAM184A, EVC, MKLN1, FLOT2, AIG1, PPFIBP1, CDK1, BTBD1, PSMA4, GUSB, ANXA11, DONSON, DPP8, ARPC1A, MGLL, ZSCAN25, NUDT3, WDR45B, KMT2E, BCL2L13, ZRANB1, ESRRA, SCAND3, NDUFB8, NUCKS1, TMEM9, FASTKD2, ATF2, C3orf38, TENM3, ANXA4, DLAT, CD9, PWWP2B, MRGBP, VPS4B, EHD4, OSTF1, TRAF7, PC, KIF23, TM2D1, XPO4, BCL2L1, RNF215, RAPH1, UGDH, CEP83, BOK, TTF1, TNKS2, UBR2, RNF139, COA4, AUNIP, SCYL2, UAP1, CELF1, CETN2, RYK, KLF12, USP30, DALRD3, RAB11FIP4, G3BP2, ZNF655, CALM2, RBM34, ZNF783, RALGPS2, PRPS1, AGO3, KCNIP3, CYP51A1, EFCAB14, TMEM70, SNX9, TNRC6A, VEGFC, NUDCD3, SNRPF, TP53BP2, BTG3, CDIP1, FBXW5, METTL5, SLC39A8, RLIM, NIPAL3, STIM1, IFT57, BOD1L1, GET4, EIF4G2, ZBED4, ATIC, FOCAD, GDE1, PEDS1, PKN2, POMT1, DCTD, PGRMC1, IL10RB, RND3, E2F7, PDE12, CWF19L2, ANXA1, TSN, B4GALT2, SEC11C, TM9SF3, UTP4, SUCO, CFAP263, EIF3B, PRMT1, PAFAH1B1, CRYBG2, RNPEPL1, AAGAB, UTP6, DNAJC1, EOLA1, GYG1, DUSP22, STAT2, HIRIP3, NPEPL1, STX16, POLR3H, TGOLN2, NDUFS1, RAB29, EXT2, RAP2A, UXS1, CUL1, VPS28, NACA, NDUFA9, SLC27A4, VTA1, RMND5B, ACADSB, BAD, SARS2, RANGAP1, GTF3C5, VKORC1, MOB1B, DHX40, MED10, RAB5A, CNBP, RAB11B, TBK1, PSMD14, ZNF335, CTNND1, NKAP, FBLN1, IREB2, PTPRA, SGCE, DERA, RRP12, CSE1L, KHDRBS1, AARS1, PUM2, TBC1D5, CAP1, TMEM248, RPL32, TRAPPC1, KIAA0930, UBIAD1, TAOK2, DCK, CDK10, ALCAM, ENDOD1, CRNKL1, PSMD10, MAP2K7, TUSC2, EEF1D, CHPF, CRELD1, TFCP2, UBQLN2, PAK2, TFB2M, MXD1, ATF5, NSUN4, FTSJ3, TTK, SMAD5, EIF4A2, ABHD13, NCOR1, E2F6, SOX13, NAGLU, CPNE8, SRF, KIF21A, CTHRC1, UTP23, RAD21, LPIN2, DDOST, ZNF444, TRIM37, PRKAB2, UBE2Q2, VASP, LRIF1, UBTD2, GNS, IPO8, MTFR1, PDCL, NKAPD1, ZNF740, RHOT1, REPS1, FN3KRP, CRYZ, TNFRSF10B, LAMB3, BRF2, XAB2, RBM41, DNAJB12, MCM9, TBC1D8, NANOS1, UBE2J1, ADD3, EIF4H, HNRNPA0, CDCA7, GGCX, ARFGEF1, KIAA1217, COPS5, C11orf24, NUP85, NELFE, SIN3B, HAUS5, MRPL57, LZTS2, CHD1, PPP3CB, PHPT1, EIF4E2, USP7, H3-3B, RPS19BP1, SPCS3, NGLY1, SMURF2, ECI1, MPC2, FER, NIPAL2, RBM42, ANKRD27, TRAK1, VPS72, RABGGTB, TOP3B, BMP2, ALKBH5, ZBTB2, PSMG4, COG5, CLCC1, APP, IGF2BP3, NDFIP2, C21orf91, CLASP1, ZC3H3, LIG3, SECISBP2, FUCA1, REXO2, YES1, IFNGR2, TNFAIP1, CDK4, RAP1A, PSMD12, PRKCA, SAFB, PREB, TOR2A, NDUFAF7, IL4R, FBXO8, ZNF3, PSMA7, UBALD2, LMO7, CFAP298, PDRG1, LIPG, UEVLD, TRMT10C, ITPA, GTF2F1, POLR3D, CREBL2, MAD2L1BP, TRAPPC11, MTA3, NUP93, MED15, ZHX3, DDX3X, LUC7L2, SCAF1, CD151, RPL37, SPHK1, GPATCH2, PCLAF, ST3GAL2, ZNF280D, EIF2B4, GRB7, CYREN, CSDE1, PRKD2, PPT2, IRF2BP1, TMEM33, CDK5RAP1, USP5, MMGT1, GATAD2A, OSBPL8, MON1A, COG3, PRKAR1A, KCTD2, GEN1, HIBCH, CCNDBP1, HOXC10, PPP2R5A, MKNK2, SERTAD4, ILKAP, STAM, GDAP2, TOR3A, B3GNT5, PITPNM2, GNPAT, AATF, RBM12B, LIN7C, GAPDH, NAA20, BANF1, PTPN12, VCL, INPP5B, ENAH, SLC25A38, MAP3K5, LOXL1, UBE2H, PRKACA, SENP2, CTSA, PPP2R1A, NFE2L1, NEMP2, KCMF1, SIAE, ZXDC, TOR1B, MGME1, NMRK1, BRK1, MPLKIP, RESF1, SMC3, ZNF772, IFT172, SERPINB8, DNAJA3, BBS5, CLASP2, MRPS16, NUP54, CES2, ABCC1, MIER2, ZNF446, MPI, HMGXB4, SPOP, FBXO46, EPG5, POLR2C, NBN, LGALS1, RANBP9, ELOVL7, PSMB7, SGSM3, FBL, PARP8, AKIP1, CDC42BPG, PHF5A, NFYC, ADPGK, PDGFA, CASP9, PPIP5K1, SETD6, PPIH, POP4, NDST1, COQ8B, KIRREL1, IPO13, EIF3A, PIP4P2, NEK4, SNX3, PTGES2, RGMB, MFSD11, MED29, RHNO1, LARP6, RHOBTB1, EMC7, BSG, ADIPOR1, CEP104, SEC62, VCF1, HINFP, TM4SF1, TIMM50, PLXNA1, RDH10, WDR53, SNX14, TTLL4, ENTPD7, PTPRK, MAN2C1, MXRA7, FNBP1, EPB41, RNF103, RPL28, PCIF1, PSMC2, FGD6, SLC35A5, PIGQ, USP36, VIRMA, MBNL1, MPHOSPH8, ERN1, PCDHB2, CDC5L, CARS1, RSU1, PPM1F, GLCCI1, FKBP8, HNRNPUL2, ZNF770, TAF6L, NDUFA12, DNAJC21, ZBTB7B, ZNF70, PAK4, ATP5F1E, PIM1, DZIP1, MLLT6, REX1BD, ERRFI1, RNF13, SETD7, AIP, LPCAT1, MPHOSPH9, PIGT, GAS6, NONO, RIOK3, BCLAF3, SLC9D1, SLC75A1, AASDHPPT, FUBP1, DYNC1LI2, RRS1, MED21, DDX42, SUFU, QSOX2, RBSN, SMARCAL1, ZNF473, CNTROB, RFK, CANX, BSDC1, PSME4, SLC10A3, TMEM14C, BRD10, PSIP1, ATP13A2, STARD13, CHML, MORF4L2, TTC7A, PLXNB2, ALAD, USP4, NADK2, KLHL9, SNX5, TRPC4AP, TMSB10, NME6, AFMID, KDM7A, TMEM209, YEATS2, EPN2, ZCCHC14, MDH2, SLC35B3, PSD3, FCSK, PIGN, MAD2L2, MTSS1, SLC25A24, CHSY1, JMJD4, PIR, FBXW11, BRAF, ERLIN1, KANSL1, WDR13, ZFAT, TMEM184A, MIB2, LCA5, DLG1, CASP4, ACSL3, TMED5, SAE1, POLL, ORC5, SPCS1, UCHL5, ESCO2, CCNY, ANO6, ZDHHC24, SMAD1, FHDC1, PPP4R3B, OGFR, SPTAN1, STAG2, ELK4, DLC1, JPT1, TUBD1, HACD2, INTS9, UTP11, GRHL2, MFAP1, IPO7, MAN2A2, HIPK3, MID2, S100A11, YWHAQ, ATR, TMEM43, PLEKHN1, RBM19, PIGS, USP9X, PPP1R15B, KRR1, RELCH, KLHL26, SEC13, SAP130, GSE1, PSPC1, PUS7, MYEOV, IQCC, HSP90B1, TRIP6, SLC35A2, RDX, ARPC5L, NUP37, SLC26A6, ARHGEF17, SLC7A1, DCAF12, TTC9C, PREPL, PRKD3, CDK12, WDR4, AP1S1, EZR, ZNF526, HSCB, CEP43, DDX54, THAP1, CLDND1, LIG4, DDX10, B4GALT1, FAM120A, TCP11L1, ERBB2, NDUFB3, SPICE1, ZNF468, MAGT1, PMPCB, RCAN1, NFYB, PTK2, OXSM, PROSER2, NINL, ACAD9, PVR, FOXP4, PELP1, SF1, ARMC9, ELP3, APC, MMAB, B4GALT5, GALNT7, RNF187, PHF20, PRKAG1, STX12, TYW3, TAF5L, NDRG3, CDKN1A, SMARCAD1, TTC4, BCL9L, ARFIP1, DAPP1, ATP13A3, HS2ST1, TSPAN17, BRPF3, POFUT3, NEU1, HPS5, SLCO2A1, PFAS, MET, PRMT6, TMTC4, NDUFA6, PIGG, TMED1, FAM8A1, SLC38A2, SMC6, ZNF551, FRAT2, ZKSCAN5, LAMA5, SEH1L, ARHGAP12, TFDP2, ATP11C, IGFBP7, AMOTL2, NFKB2, ANGPT1, PRPF40A, STARD7, MAP2K4, EXOC2, PCYT2, KRT81, DNM2, PHF21A, GNPTAB, LYN, NOL6, TMEM69, SLC37A2, HBP1, QTRT1, FBXL5, PRC1, IRF3, TXN, DVL2, STAMBP, MICAL1, PURA, MED19, MYL6, GRK3, CKAP4, ARHGEF11, LRRFIP2, IL1RAP, CLPTM1, MAPK1, FIGNL1, APEH, XPNPEP3, NAB2, CASK, PSMD5, CHID1, PTBP1, PNPLA8, STIL, GNAI2, FHIP1A, PTGFRN, CDS2, DYRK2, TBC1D15, POLR2J, TMEM80, SERTAD3, RPS6KA3, DENND6A, GLRX, LIMA1, CYB561A3, SYPL1, NSMCE4A, DSTN, ARF3, CAPG, ZFPL1, RBBP8, OPA1, SLC1A5, TCTN1, BLZF1, CHMP2A, PYCR3, ST14, PAFAH1B3, PRELID3B, TOR1A, CHAF1A, SCP2, CSNK1A1, CHFR, INPPL1, SMYD5, AP5B1, STXBP3, DIDO1, IQGAP1, CCDC126, USO1, ZNF707, PUS1, KIF13B, IMPA2, GALNT3, CWF19L1, PPP2R2D, SCARB1, OBI1, TMEM263, SLC31A2, FAM110C, HEATR3, CNPPD1, IFT122, NUP98, GTF3C2, COL4A6, UBL3, INTS4, FBXL3, ZBTB7A, PROSER1, DYNLT1, PGD, STK24, STAG1, RBM48, TANGO6, DDX1, ZFP62, RRP7A, ACBD6, FOSL2, ZCCHC9, RALB, HMGA2, RPL37A, TBC1D8B, SRSF2, CCDC9, CNEP1R1, CCNG1, ZNF7, TNPO1, TPM3, CGGBP1, FBXO38, PRUNE1, ENOSF1, COPB1, PTPA, RPF1, LMAN1, MTERF1, ARFGAP3, CAMSAP1, CAPNS1, TBL3, SUGP2, ELAPOR2, ICMT, ALOX15B, SHPK, CLN6, LAMTOR1, CTR9, WDR43, PAK1, DIABLO, DDB2, QTRT2, CDC45, RICTOR, RCL1, GEMIN7, CENPI, TTC27, ZNF436, CCDC24, OSGIN2, SYAP1, CELSR3, FBXO28, SELENOF, NCOA7, SLC25A17, BTG1, FOXN2, CNN3, ABRACL, IDH3G, KLHL15, METRNL, MPDU1, ALG6, CALB1, FOXM1, FOXK2, YWHAZ, ZNF785, ZDHHC9, TAF10, PCGF5, PPP1R16A, PIK3R3, C19orf33, FAM117B, NIFK, H2AZ2, SFT2D1, CHTF8, LBR, TSEN2, ZBTB21, DIAPH2, ARK2C, PHKA1, CDC40, NT5DC2, FAM43A, PALB2, TBCEL, MCM4, CENPO, ARAP3, AGPS, ECHS1, DHX29, EML2, NECTIN3, UFL1, PPIP5K2, CDPF1, SDHAF2, LEMD3, FAM135A, STRBP, GNPDA1, TMEM230, MAPRE1, MBTPS1, PDGFB, JAK1, HABP4, IGBP1, PSMD3, MLLT10, LIN37, PSMC4, AGGF1, SPOUT1, RALBP1, CKLF, UBXN4, STX17, SEC61A2, EGLN1, HDAC5, KDM4B, RBMS1, GJB5, NXPE3, HPS6, ARL8B, AP2B1, DBI, PPIB, SELENON, TLR2, KLHL2, MAP2K1, RMND5A, TMCO6, MLYCD, STAT3, RHOU, NECAB1, TRIQK, NUF2
Column: 41598_2017_19010_MOESM6_ESM.xlsx-Coding-Unnamed_4
Caption: the DEGs for both p-values and q-values into protein coding genes (PCG) (Supplementary Tables **4A**)  Supplementary table 4A

Genes (22): C16orf90, HPGD, INSL4, CXCR2, CST4, KCNJ16, SULT1B1, SULT1E1, TSPO2, SPRR2G, LDLRAD1, KLK12, LUZP2, PROM1, SPRR1A, MSMB, WFDC12, HAVCR2, ZNF878, DEFB1, MYL7, PRAP1
Column: 41598_2017_19010_MOESM6_ESM.xlsx-Coding-Unnamed_8
Caption: the DEGs for both p-values and q-values into protein coding genes (PCG) (Supplementary Tables **4A**)  Supplementary table 4A

Paper: PMC5792437 (part 22 of 66)
